Gene lists read by software from the paper's tables and supplementary files (Rummagene). Names were converted to human gene symbols, whatever the organism studied; row order is not kept.

Genes (5): TP53 MYD88 NOTCH1 BIRC3 SF3B1
Column: 41598_2018_30330_MOESM3_ESM.xlsx-recurrent_mutations-Gene_refGene; 41598_2018_30330_MOESM4_ESM.xlsx-non_recurrent_mutations-Gene_refGene
Caption: were sites of both SNV/indels and 14 only of SNV (Fig. 2, Supplementary Table **S3**)  Supplementary Table S3

Paper: PMC6081477
